Paper: PMC6881593
Gene lists read by software from the paper's tables and supplementary files (Rummagene). Names were converted to human gene symbols, whatever the organism studied; row order is not kept.

Column: OMCL2019-6726312.nxml--Gene_name
Caption: fold change. We selected 11 proteins showing statistically significant (p < 0.05) change ≥1.7-fold (**Table 1**)  Details of upregulated and downregulated proteins with >1.7-fold change in abundance with MEP treatment (95% confidence interval and p value)GRP78ANXA1UGDHSYWCSFPQCAPR1ANX11IF4A1HNRPCROA3CDK1
Genes (7): HNRNPC, CDK1, SFPQ, UGDH, HSPA5, ANXA11, ANXA1
